Source: Rummagene, which extracts columns of genes from supplementary tables. Genes are given as human symbols even where the study used another organism, and not in the table's order.

Genes (7): SDHA, RPS15, NLRP3, GUSB, GAPDH, IL10, IL33
Column: 41598_2020_77907_MOESM1_ESM.docx-8-Gene_name
Caption: bacterial phyla were identified in the ileum of calves throughout early life (Supplementary Table **1**)  Supplementary Information

Paper: PMC7718239
